Paper: PMC9296307
Source: Rummagene, which extracts columns of genes from supplementary tables. Genes are given as human symbols even where the study used another organism, and not in the table's order.

Column: DM2022-8911321.nxml--Name
Caption: the topological properties of the network and extract nodes with higher degrees listed in **Table 3**  Network topology properties of 20 nodes with high degreeHSP90AB1FYNILF3HSPA9SMARCA4PLCG1IL7RCD247LCKPABPC4SORT1TXNDDX24ETS1S100A9PRNPPTMAMEX3CAHNAKPEBP1
Genes (20): HSPA9, ETS1, HSP90AB1, PRNP, PTMA, TXN, PEBP1, MEX3C, PABPC4, AHNAK, SORT1, ILF3, LCK, IL7R, SMARCA4, FYN, CD247, S100A9, DDX24, PLCG1
